Paper: PMC12198142
Gene lists read by software from the paper's tables and supplementary files (Rummagene). Names were converted to human gene symbols, whatever the organism studied; row order is not kept.

Column: Table2.xlsx-Supplement_2_Phase_1_DME-Supplement_2_Gene_expression_of_Phase_1_drug_metabolizing_enzymes_in_3D_Organotypic_Liver
Genes (60): CYP2S1, CYP21A2, FMO2, CYP24A1, CYP27B1, ADH7, CYP19A1, CYP26B1, CYP2C8, ADH5, MAOA, CYP26C1, CYP4F3, XDH, UCHL1, CYP4F11, UCHL3, CYP27A1, CYP4A22, PTGS1, GAPDH, FMO5, ADH1B, CYP3A7, GZMA, CYP3A43, FMO3, CEL, CYP4F12, CYP4B1, CYP2E1, CYP3A5, CYP1A1, CYP7A1, ADH4, ADH1A, ADH1C, CYP1A2, CYP2C19, CYP17A1, PTGS2, MAOB, ALDH2, CYP2A13, CYP7B1, FMO1, CYP26A1, CYP8B1, CYP1B1, DPYD, ADH6, CYP2F1, CYP4F2, CYP2R1, ESD, CYP2D6, CYP4F8, CYP2B6, GZMB, CYP2W1

Column: Table1.xlsx-Supplement_1_Drug_Transporters-Unnamed_2
Genes (87): SLCO1A2, SLC22A9, ABCC2, ABCB6, ABCA12, SLC3A2, SLC7A11, SLC19A1, SLCO1B1, SLC22A8, SLC7A5, ABCB5, SLC3A1, ABCA4, ABCA2, SLC5A4, ABCD3, AQP9, ATP7B, SLCO4A1, SLC5A1, SLC16A3, AQP1, ABCD1, GAPDH, ABCC1, ABCB4, ABCC4, SLC7A9, SLC19A2, SLCO2B1, SLC15A2, SLC29A2, SLC38A5, ABCC11, ACTB, ABCC12, SLC31A1, SLC19A3, SLCO2A1, ABCA1, SLC10A2, VDAC1, B2M, SLC28A3, TAP2, SLC16A2, MVP, ABCB11, ABCG8, ABCA9, ABCA5, ABCB1, SLC38A2, ABCG2, SLC2A3, SLC22A6, ATP7A, TAP1, SLC2A1, ABCF1, ABCD4, SLCO1B3, SLC22A1, SLC28A2, SLC7A6, SLC2A2, ABCA13, SLC22A2, SLC7A8, ABCA3, SLC7A7, SLC16A1, SLC25A13, SLC15A1, VDAC2, ATP6V0C, ABCC3, SLC29A1, SLCO3A1, SLC22A7, SLC28A1, ABCC5, AQP7, ABCC10, SLC10A1, SLC22A3
